Source: Rummagene, which extracts columns of genes from supplementary tables. Genes are given as human symbols even where the study used another organism, and not in the table's order.

Genes (15): BRCA1 CDH1 CDH4 CDKN2A CDX2 FOXO4 GPX3 IGFBP3 KISS1 KLF17 PPARG RASSF1 RGS2 RUNX3 UBE2L6
Column: ott-12-549.nxml--TSGs
Caption: therapy of cancers. High expression of UHRF1 inhibits a variety of tumor suppressor genes (**Table 1**)  Inhibition of TSGs by overexpression of UHRF1 in various types of cancersP16INK4BRCA1RUNX3KISS1RASSF1MEG3CDH4Keap1KLF17SHP1CDX2PPARGFOXO4RIP3Slit3CDH1IGFBP3GPX3UBE2L6RGS2miR-145

Paper: PMC6334784
